Paper: PMC12650097
Gene lists read by software from the paper's tables and supplementary files (Rummagene). Names were converted to human gene symbols, whatever the organism studied; row order is not kept.

Column: biology-14-01610.nxml-Table_3-Samples; biology-14-01610.nxml-Table_4-Samples
Genes (5): PNMA2, MC3R, MC5R, PNMA1, PNMA3
